Paper: PMC5198951
Source: Rummagene, which extracts columns of genes from supplementary tables. Genes are given as human symbols even where the study used another organism, and not in the table's order.

Column: CAS-107-1755-s008.xlsx-Supplementary_Table_S4A-Unnamed_2
Caption: Table S4. Microarray analysis  Click here for additional data file
Genes (1328): ZNF678 AP2B1 FZD2 HDAC7 CFI DGKA LRIG3 PPIF MED30 TNMD CTSL XPC MTRFR ISCA1 PIKFYVE BAX CTSA NUCB1 TWSG1 ZNF195 TMEM129 SGPP1 MDM2 PSME3 CTNNB1 BAP1 STAG2 DENND4B UBE2Q1 EDN3 SNX5 FAN1 HLA-C CHD8 RAB40B PPM1D TLE4 TFRC SP110 TPR PNPT1 CLIC4 NUB1 CDK1 MIS18A PTEN HNRNPA3 CNOT6 CD55 IL13RA1 SEPTIN8 COL18A1 ZNF160 SKI ABHD10 PFAS CHCHD4 HNRNPH1 TBL1XR1 TBL1X LATS1 MBOAT7 MET SCOC ISYNA1 KLHL12 CAVIN1 USP46 CTSB OBSL1 GOT2 LETM1 SP100 MBNL1 WDCP NMD3 SLC39A9 DNAJC5 AMZ2 PICALM IDH1 CBFB FGFR3 TNFSF13 BST2 METRN RAB6A PI4KB NRG1 OASL NF2 TNRC6A NEK2 NHLRC3 CTTN TREX1 USB1 GDAP1 ARHGEF7 NECTIN2 LRP11 PUM2 CDC25A RIGI MVP B4GALT6 DTX3L PMEPA1 EIF5 MSRB3 KIF2C KDM7A RRBP1 PRKAG2 SFT2D3 NRDC BCL2L13 STAT1 PMAIP1 DGLUCY ITSN1 UBE2H SCAMP3 PGAP1 EIF4E TMCC3 PRRT3 NINJ1 CDH11 UBE2D3 PGF SFPQ ZNF277 RPRD1A CDKN1C SLC25A44 RASEF NMT1 ZNF496 WEE1 ENTREP3 FJX1 DNPEP ZIC2 BRMS1L TAF15 CCND1 TNFSF10 IFIT1 NHSL3 RBMS2 CDCA2 LMAN1 FST HERC5 EDEM3 NUDT21 OAS1 HERC6 TNNC1 ADORA2B RBBP4 ITGB3BP GTPBP1 SRPRA DNAJB5 NXT2 CYB561 HBP1 TGOLN2 TIMM44 PCGF5 TBCCD1 IVD CTDSPL2 NDUFAB1 RNF145 RBL2 PPP6R1 CEP70 POLR2E S100A2 RAB5A DMRTA2 SMIM13 PDE10A PSMD3 NAA50 PCID2 FBXO28 FAM174A S100A13 LIMS1 DPCD INTS1 TGFB1 CBX2 FIGNL1 HNRNPA2B1 OPTN PDE3A NCALD NETO2 PLEKHA1 CHMP1B TMEM64 CENPU IFRD2 RRM1 LAMB2 IFT56 PDP1 PLEKHF2 NFS1 ADAR SLFN5 DUSP4 UTP20 CXorf38 MT1F NCKAP1 HPRT1 RIOK3 ENDOD1 PYGB APP EZR MLEC BDNF NACC2 ZMYM2 FGF12 HP1BP3 COLGALT2 RHOB DAXX PAGR1 CDV3 IPO4 CRLF1 EIF2S3 ACVR1C INTS5 EPS8L2 ITCH ZNF317 DICER1 TM7SF3 SESN2 MED8 PDGFA EIF4EBP1 LY6E CYBC1 APOBEC3C RAP2B PIGT GPX8 NECTIN4 MKI67 ERFE SETD5 BAG6 PHGDH NDRG3 RIF1 SS18 SELENOM PSMG4 PDLIM5 IFITM1 RNF41 FKBP9 GXYLT2 PRNP PLAU ZDHHC21 SENP6 AMFR GGA2 TRIM5 VEPH1 ACOX1 GNG12 CEBPA GALE CA9 ZDHHC2 RBM10 TAPBP SLC19A1 HLA-B ZBTB1 MT-ND6 SPCS3 BIK GBP1 LSS GRAMD1A SPP1 SLC35F6 CPAP COL4A1 CRYZL1 EMP3 ZNF580 PTPRE SEZ6L2 MCM4 FBXW4 TOR1AIP2 COMMD5 LFNG EIF4EBP2 ANKRA2 ANP32E KLF2 SDAD1 CCR7 ADISSP FAS RRM2B PHF20 ZNF254 EIF3J IFI16 FAAP20 PHF11 PTBP2 CEP19 CAD BOD1L1 DLG1 PLAC8 ELK4 TSR3 AKT2 IFITM3 TTLL12 RPS15A MSMO1 MT1H BTG2 LRP12 CYB5B APOL2 PSMD10 ERAP2 CLN8 CCL5 RPL22L1 COPA SESN1 BCAP29 RIMKLB ZNF282 DRAM1 R3HDM4 TNFRSF10B MYO1C KCNQ2 IFI35 B4GALT5 TMEM87B TNPO2 PIK3R3 IFNGR1 UNKL ANXA6 COL17A1 EPB41L4B BUB3 ADGRB2 TRAM1 TRIM23 RBM41 GPR107 OGDH OAS2 ENTPD6 GTF2I SKAP2 OCIAD1 EPSTI1 GNA11 TRIM14 PAPOLA DNAJC12 DDB2 FAM53B ACTA2 P4HA2 SORL1 SIKE1 EPAS1 CCDC117 EHMT2 RAB5B FBXL6 HGS BCS1L HDLBP LIFR AMMECR1 TNFRSF19 MPLKIP SLC39A14 DNAJC18 TMOD3 ZNF43 ISCU GFM2 MFAP5 EXOC3 NSUN4 FASN MAP3K9 SCAMP1 TMPO UEVLD TUBB2A GCLM FBXO6 RBM48 SPTLC2 KMT5A RETREG3 UBE2L6 TFDP1 RHOF RPS27L PDE7A SF3A2 SFR1 RNF149 TLCD3A GSDME RAB23 GXYLT1 FXR1 AKIRIN1 MFAP3 PRIM1 PPARA YIPF3 COL4A2 INSIG1 GNAS IFI44 UBXN4 ZNF655 AICDA NSG1 TIPARP SMARCA4 SH3BP5L GTPBP2 SETD6 ABCC10 PCGF3 TNFAIP2 HEG1 FLOT1 MTNAP1 NUP133 TOMM40L SLC16A1 CENATAC UBR3 PSMB9 MFAP4 ZNF654 NOX4 ESYT2 CLPTM1 AGK SLC16A3 PLK4 ORAI1 RPAP3 THAP4 BTG3 DSE SLC35D1 TRIM21 MIER3 YTHDF3 CCN2 WASF2 HOXB7 KRT8 MED13L RPAP1 TRAIP CELSR3 LPP TP53INP1 PIEZO1 WSB1 GADD45A GTF2A1 MARCHF6 NUTM1 PARP10 NECAP2 LRP4 PITX1 TNFAIP3 NDUFB2 ADIPOR1 WWP2 ZMYND11 CPS1 DEAF1 TNFSF4 PLXNA1 HSPA13 PTGS2 CCT5 YWHAB AMOTL2 HIP1R ANKRD6 HSF2 CNTNAP2 EIF4G1 MCL1 NDRG2 ELK3 PHIP KLHL24 TXNDC12 EIF4E2 LSM14B KRT75 CDC25C LIN7C SMIM14 SWAP70 FBXW11 TUBA4A CDC42SE2 LRRC8C NCOA7 ANKRD9 TMEM170A PSMA5 ZNF569 RCAN1 EHD2 TMF1 ASPM TRIM25 CD46 GNAI1 RHOBTB3 RET ZNF667 MED25 MAP4K5 G3BP2 DDX60 PPIL1 HNRNPU CANX PLSCR1 AKIRIN2 TTC17 RUBCN EXTL3 OAZ3 CHD9 ZNF512B MLH1 IFI6 SYNCRIP PAFAH1B2 CARM1 MANEAL THOC6 IER3 SIRT7 WDR1 SLC38A1 SUPT16H CTDNEP1 MOB3A PTER RAC3 AJUBA REEP3 CDC50A MYBBP1A TMEM38B PGGT1B TAF10 RAPGEF1 TMED2 UTS2 SAR1A ELOVL6 GRK5 ARL10 THEMIS2 ARHGEF3 SLC25A22 SYBU ASCC3 TRIAP1 ICE2 HAX1 BAK1 PCNA MAPRE1 PPP2CA EXT1 SHFL HLA-A CBY1 YOD1 DDIT4 HLA-F KCNH2 OAS3 TPST1 UBQLN4 DDX42 MTURN ABCB4 PAFAH1B1 NAPA LMBR1L RAB1A ABCA3 PGBD5 HELZ2 C11orf87 LGALS3BP FHL1 SEMA3F LRPAP1 ZFYVE26 SSR3 KRCC1 HSPA4 NT5C3A PHLDA2 TUFT1 PSPC1 IDH3A TNPO1 IRF9 ABHD17A ISG20 POMGNT1 ARL2BP GBP2 MAZ CITED2 INPP5D SEC24C ABHD12 CXCL8 POR TDRD7 GCC2 FAF1 CSGALNACT2 BLZF1 MTPN DNAAF5 MVB12A EFNA4 BZW1 PRPF38A EIF2AK2 CCDC85C ICAM4 MYOF ATP13A1 H2AX COL5A1 DUSP1 MARCHF7 SEL1L3 TRAFD1 TBC1D9 HIPK2 PLAAT4 SLAIN2 TMX1 MGAT5 PAK1 AQP3 FADS3 MTCH2 MEX3D VPS37A UBE2QL1 SUPT6H DHCR7 EHD4 ITGB1 ETS2 ARFIP2 MYADM SLC39A6 GTF2E1 CIZ1 RNF213 KLHL2 MTPAP PSMF1 UBE2L3 FOS ST3GAL4 SGCB SIK3 RTN1 GNB5 PLEC MTCL1 GYS1 EPHA7 TCP11L1 ZMYM3 COLGALT1 PPP2R3C IFIT3 CEP85L TAF9B SLC33A2 TUBGCP3 MIDN HPGD UBE2M RASAL2 ERBB2 AASDHPPT TAP1 PML BCAT1 MAN1C1 ZNF680 SETD3 CREM ITPRID2 ALG9 BRD4 DNM2 MX2 USP36 DDX3X TOX4 LDLR SLC27A4 RBM15B GLMP STX16 YWHAZ MLLT6 TCF4 SHC4 NLRC5 HNRNPD MYL9 REXO2 KMT2A IFIT2 RHOQ TSC2 ADAM9 SLC30A1 HOXB6 CNST CAMKK2 IFITM2 DHFR TGFBR3 SMG5 SLC25A28 CROT CXCL16 FKBP11 PRSS23 ZFAND5 ELOVL5 TBC1D16 KIF5C CPEB2 PPP1R2 CUX1 CAB39 FSCN1 TMEM68 F8 HIPK3 GRINA H1-10 SYNGR2 PIK3AP1 GBP5 CD34 RIOX1 PRPF19 PARP12 NID1 LONP2 SLC39A10 HMG20A CYFIP2 USP18 SNRNP27 UFM1 PHF20L1 CEP76 CLSTN1 DDX3Y FZD6 PRXL2B BIRC5 CLN3 TMEM223 GLS ZNF468 RBCK1 NCS1 C9orf72 MIEF1 IFI44L C11orf96 ARHGAP1 DDX19A PRPF31 NCLN EPRS1 FRMD6 E2F7 LAP3 N4BP1 PPM1K SLC35A4 STIP1 PDE4D PCSK1 RBFOX2 RSAD2 CXCL10 TULP3 FAM107B PANK1 LAPTM4B DCUN1D4 METTL16 SPHK2 ABHD17B KCTD9 GBP3 CDK2 PABIR2 FBXW7 SIAH2 BRD3 PTPN12 TM9SF3 MLST8 HHAT ATP11B YBX3 CRYAB NT5E YAF2 PGAP2 UPF1 IFIH1 TMEM158 VMA21 PGM2 SYTL2 DEPDC1 IRF7 ZNF85 CAV1 VAMP3 PTP4A1 STK35 CTNNA1 GPX3 LTBP3 RMDN1 MBOAT1 SCYL2 CHRNA9 ACTR2 TRIM38 TSN FDXR ELL2 COMMD8 RYK PM20D2 MRPS30 SULF2 JRK GPHN MAT2B NUP43 AZI2 BBX CALU TYW3 DNAJC30 TMEM120A SMARCD1 IFNLR1 CRTAP DCTN6 CBX6 FAM43A DPYD MAP3K2 NAGK FAR2 FAM13A TBCEL KLHL29 CXCR4 SLC2A6 MEX3B CLDND1 ELMOD2 BLOC1S2 MED15 MNAT1 NOB1 XAF1 CCNA2 TAF8 DVL3 TAB2 DEPTOR CDK19 CCDC6 GEM SPARC PPM1F MBD3 FANCI HERC4 SLC25A40 HMGB1 TYMS MT2A XRCC4 PSPH ADD1 DR1 RELA NENF TAP2 MGRN1 SELENON ZNF331 PSMB10 KLHL8 CDIPT B3GALNT2 MT1X VDAC1 SMARCE1 TBC1D13 DCP2 HGSNAT CD99L2 CEP63 SQOR PTBP3 ZNF652 MON1B ATXN10 TM9SF1 AREL1 BROX SMAD5 MYD88 SEPTIN10 EMP2 DHCR24 CYB5R3 ERLIN1 ABAT SUSD6 MOV10 SLC25A23 UBE2I NXPE3 LIG4 GULP1 ZBTB38 ZC3HAV1 PTGFRN AEBP2 LIMA1 SKP2 PSMC3IP ACKR3 MAT2A MAP2K2 SAMD9 APH1A PEF1 ISG15 TP53I3 PMM2 UTP4 BLTP2 TRIM22 TM2D1 SCAP TMED4 MRPS18A GDF15 MIMS1 FBRSL1 WARS1 BLMH SART1 NFATC2IP TFPI2 NSD2 RAD51C PATZ1 ZNF561 RNF11 DHX9 ARNT SORBS2 DDX60L MAML1 SAT1 ANKRD52 ZMAT3 SLC6A8 ADPRS KLHL20 RFC5 POLH ATRX HOXA3 EI24 OSTM1 TDRKH RAP1GAP2 ARMH3 ALG10B PLCL2 NPLOC4 MCAM HYOU1 AKT3 SOAT1 EXOC5 DNAJC11 GPCPD1 SNX11 MAP4 ABCD3 MFSD8 SRGAP1 NADK2 MED23 ASTN2 ZDHHC16 TGFBR1 PIP4K2A KAZN FYTTD1 SAMHD1 PMP22 KCTD20 ZNF682 ADCY3 TRIM56 RECQL TGFBR2 GGA3 FIP1L1 PLEKHA2 SRPX NLK MED16 MT1HL1 YPEL3 AIDA PARP14 PDLIM3 CYC1 CCNE2 CERS6 MAPKAP1 SCD TNFSF9 CLK4 RAD23A CPLX1 PHF10 SLCO4A1 CMTR1 ZC3H7A EPB41 FLNA YWHAG ETNK1 SCO2 BCR MIMS2 YAP1 YDJC CD1D STX3 CCDC90B CYLD PTPRF SMARCA1 CAPN7 FEM1A TTC38 USH1C KITLG SPATA2 GOLIM4 SLC23A2 IFI27 LOC389831 ATXN1L HRCT1 RDH10 VPS13C ZDHHC17 MED19 MAP7 GLUD2 MKNK2 MGAT4B AIP GPR174 IFIT5 RABEP1 TLNRD1 SOCS1 PRP4K EGFLAM TMEM109 RAB3D TPM1 NES SLC44A1 DHX37 PLA2G12A PEX1 HTATSF1 CREBZF TGFB1I1 GUCY1A2 KBTBD2 NEK7 AGFG1 HLA-E SEMA3B RND3 RDX NET1 FAM76B PARP9 STC1 PRSS33 ATF1 USP25 MOSPD1 USO1 C5orf24 TMEM168 DHDDS APRT ARFGAP2 NFYA CDK17 ROCK1 CSPP1 MINDY2 LARP1 HCFC1R1 TXLNA DUSP6 CEACAM1 MAD2L1 SLC7A5 SNU13 CENPW FZD5 MPHOSPH9 TGFA EFNA1 PPP4R3A POLG HAPSTR1 SLC1A4 COX17 WIPF2 HES4 TWF1 IKBIP MIER1 MAP3K20 PDE7B IRGQ ATP6AP2 KIF5B AK2 MAPK14 BRWD1 CCNG2 CXCL11 BAZ2A COQ8A RGS2 PDE4B SBF1 IL11 TAF12 CTPS1 SF1 NCBP3 NRAS SNAP23 PEX6 PTOV1 SMC4 ERO1A FKRP IGDCC4 BAG4 SERPINB2 SHISA5 ILF3 MACROH2A1 SPNS1 WDR6 SPATA20 ASMTL PKDCC KNL1 HECA BORCS7 RPS6KA1 PDXK TEX9 TNFRSF21 PRKD2 CCN1 DMAC2L CES2 CEP57 KANK1 ZDHHC9 PCBP2 IRF1 SERPINE1 STAT2 MFAP3L UGCG RUNDC3B EEF1A2 DAPP1 TLK1 CNP SLC75A1 FGFR4 DYNLT3 CHP1 MAPK12 SEC23A GNS CD164 FITM2 EMC1 STX6 PPM1A UHMK1 NDUFB7 PRRC2B SMOX ZNFX1 RB1 PYCR3 HECTD3 VARS1 NOL6 SPOPL PTGR1 ZNF326 AP3D1 RHOU LMBR1 TMEM214 FAM241A SLC30A5 CCP110 ZNF37A INPP5A SART3 CYSTM1 SLC38A5 TMEM67 KCNK6 AGPAT3 RNFT1 CNN2 ZWILCH HOXB9 KLF3 RFC3 AMIGO2 PCNX3 PKP2 SPTLC1 RIT1 PRKAR1A

Column: CAS-107-1755-s008.xlsx-Supplementary_Table_S4B-Unnamed_2
Caption: Table S4. Microarray analysis  Click here for additional data file
Genes (534): TBL1XR1 ZNF91 MPLKIP EXOC3 LSM11 TBC1D2B KLHL28 SPSB2 TNFRSF25 AP1S1 BRD3OS PEF1 SCLT1 PIGM DENND1B SUMF1 EGR4 NRAS ARMH3 ILF3 UBE2A ZNF708 KLHL15 NACC2 RNF213 PPP1R12A BTN3A2 URI1 CLN8 VASH2 MGAT4A DGKG HDAC9 C5orf24 AP1S3 RHOQ SAE1 PANK3 R3HDM4 IFIT5 RPRD1A C11orf24 VSIG10 TRIM25 DTX3L MAN1A2 AKIRIN1 NETO2 SLC25A51 ITPR1 TAPBP BRMS1L IGSF10 APPL1 FAAP20 NFYA MET DNPEP REEP5 RHOB LMBRD1 FZD1 TMTC1 DNAJC30 HECTD2 MMRN1 PHTF2 GADD45B TMEM65 MECP2 NDUFS2 BTN2A1 CCNG2 EIF4E3 CRACR2B USP15 SLC16A6 YWHAG RUFY2 HOMER1 CTC1 PARD6B SLC30A1 MICAL2 RAB21 NENF CARM1 CDC25A S100A2 AJUBA NFS1 ADCY9 CDK6 PKP2 ATG9A TFDP1 RC3H2 B4GALT6 NPLOC4 KIF3A LETM1 SELENOI PHLDA2 RMDN1 SLC7A5 ZNF117 UBE2Q1 PGM1 PIK3R2 CDC73 ANAPC10 ERC1 YOD1 NATD1 SGCB DCPS ZFTA DNAJC11 BIRC5 GPR180 KLF2 SCAP SEMA4F SFT2D3 TTL HIPK3 HOXA2 KLF3 IMPA2 CDKL1 KBTBD6 ADM5 MYO5A PGD PDS5B TBC1D8B FOSL1 CD99L2 TSEN2 GNS TMEM129 MSRB3 MAP2K2 HAX1 ARL6IP6 SLFN5 ABHD13 PLEKHH1 PCDH7 INTS6 SLC16A10 GOLIM4 BRD3 SNX21 SKI NRP1 CRACR2A SETD7 CSNK1D LRP12 EFR3A DHRS11 AGFG1 CEP170 GPC6 GNA12 ZCCHC24 ABR ADRB1 TBC1D13 POMK TLE3 HGSNAT MBOAT1 CAMTA1 DDHD1 EEF1A2 BMP2K MMP14 SLC46A1 ARMC1 MIS18A ZDHHC2 NR2F1 APAF1 SEC24C PHF2 DUSP1 CSTB USP14 FAM76B CSNK1A1 PIP4P2 LBH ZBED1 BTN3A1 MCAM ZC3H12C SEC22C GMPPA UBE2L3 UCHL5 NEURL1B ZNF678 SPRYD7 AKR1E2 JARID2 TBC1D17 PURB ZNF451 PLEKHA1 EFNA2 SMCHD1 NAP1L3 SEPTIN10 NEIL2 FKBP14 MTRR SGMS2 CLSPN TCFL5 GPR157 CPEB2 PLXNA1 SELE PHPT1 CBX6 ZDHHC9 ADA SOAT1 RAC3 CD59 C1S NCKAP1 CXorf38 DR1 EIF2S3 STK17B PCGF3 USP10 TMEM182 ZNF492 CENPK ADAMTS6 MGRN1 GOPC RETREG3 ZC3HAV1L ARHGAP1 ERFE TOMM40L NAGK TBCEL TULP4 NOL3 CREBL2 JOSD1 RAB27A TTLL1 TVP23B FRMD5 GCA GXYLT1 OSBPL2 B3GALNT2 AGK NR4A2 AREL1 SLC35F6 IVNS1ABP CBX7 BAG4 PGAP2 SOBP TPM3 EXTL3 DUSP18 SLC30A7 TMF1 CLIC4 DDX3Y MVB12A SEPHS1 AGPS PUM2 ATF1 FOS HDGFL3 PAK1 ZXDC MIGA1 PCID2 RIT1 ARNT ATP8A1 ZNF780A UBE2W NF2 TYMP HBEGF TRIM4 FXR1 CPEB3 TBC1D16 PSMB9 FAM114A1 TMEM80 ARL6IP5 ZDHHC16 TRIM6 ELAVL1 APBB2 PLD1 PRKAR2A PHC3 JUN STC2 PIGA MAP3K9 TAF5 CDC42SE2 C3orf38 AGPAT3 PBLD PRKCA PLEKHB2 NREP SNX16 GNAS PPP4R3B DDX60 PTGR3 PTHLH LRFN3 DSTYK SMARCD1 NUDT21 HNRNPA0 ULBP2 BDH2 ENPP4 SPCS2 KANK1 SESN1 PAPOLG ATP11A SMIM14 GTF3A RNF141 TUBB1 YAP1 HIBADH NSD2 STMN2 NFKBIZ FBRSL1 MYB PPIF GLS MAPT TNPO1 MOB3A SNU13 ARIH2 LGALS3BP RHOF UHMK1 NPTX2 MAPK6 SMIM13 TAF8 CTPS1 DBR1 LRP10 NAB2 IFIT1 TRIP10 AK3 PCDH18 LPP DOCK5 PLA2G15 CTDSPL2 NXPE3 RCN2 RASGEF1A NEK7 RAB3D MAML1 TLCD4 BTBD7 CLIP1 NUFIP2 CEP68 HMGN5 RFC5 CYB5B DNAJC5 AMOTL2 C21orf91 ZFHX3 PTPRE RPS15A CACNA2D1 SHC1 ADIPOR1 AKT2 SS18L1 VDAC1 SORL1 TSPAN33 BRAF CELF1 ALDH6A1 AFG2A PAWR MLYCD THAP6 TMEM87B SERPINI1 DNMBP CDCA7L POGK COL4A5 LATS1 KCTD20 EGR3 ZDHHC21 MTPN SPCS3 NF1 FBXW4 SLC11A2 STAT2 CHIC1 TGFBR1 MAP3K2 RIOK3 EPB41 ARL2BP RTCA NAB1 SMAD5 NECAP2 GPX8 CSNK2A2 TPST2 MCCC2 GCH1 ACLY CDK19 GPR107 YIPF3 PPARA SPOPL STX3 SNRNP27 PPM1D CEP43 CSGALNACT2 UBE2D1 PPP2CA FKBP9 MTR CXCL16 TPK1 STIP1 CREBRF RAB2A WNT9A SLC12A6 RAB30 BBIP1 C11orf96 DDX19A ORMDL1 LDB3 EPB41L1 ARPC5L MON1B TAF15 ELK4 TOR1AIP2 SEC24A MANSC1 HYCC2 LETM2 CSNK1G3 GNA13 EID1 SLC4A7 VAPA IPMK RNF130 ARL13B SEC62 SKP2 TAF10 RBMS1 TMEM64 MXD1 CNOT6 SLC35A4 LRPAP1 LIN7A POLR2E TULP3 B4GALNT1 DBP RPS6KA1 SLC25A45 ISCA1 PHB1 CYP1B1 ZNF141 INHBA PABIR2 LY6H VMA21 GBE1 RERE CHRNA9 ZSWIM5 RRAGD FBXL14 ADARB1 NUP58 HSPB1 HOXC13 MARCKS LRP11 KIF3B SLC35E1 ZNF680

Column: CAS-107-1755-s007.xlsx-Supplementary_Table_S3A-Supplementary_Table_S3A_List_of_transcription_factors_their_expression_and_standard_deviation_SD_among_the_SCLC_cell_lines
Caption: Table S3. Analyses of SCLC cell lines in the CCLE dataset  Click here for additional data file
Genes (1515): INSM1 TFDP1 HOXB9 BNC1 MTF2 CRAMP1 HOXB4 FOXO1 NR6A1 AHCTF1 HOXA13 MBD3 NPAS3 ZNF441 ZNF114 ZNF227 ZNF529 ZNF771 JAZF1 IFI16 PITX1 SOX1 HMGA1 TCF24 MGA ZNF23 ZNF256 TEAD1 ZNF501 LYAR FOSL2 ZNF562 NFXL1 HMGXB4 ZNF33B ZXDA KDM5B NEUROD6 ZBTB17 RBPJ ZNF750 HES5 CREB5 ESRRG ZNF329 CHAMP1 VSX1 TFAP2B ZBTB7B ZNF713 PKNOX1 TOX3 LHX2 ZNF692 SMARCC1 NFKBID ZNF749 HOXA11 ONECUT2 GATA2 ZNF154 BHLHE41 ZNF783 SOX11 ZNF480 ZNF222 BRCA1 ZNF326 RREB1 ZNF229 ELF5 ZNF358 ZNF251 ZNF780B ZNF362 KLF16 FOXM1 KLF10 TSHZ1 SIM1 ZNF165 ZNF174 NFYA TRERF1 THAP7 ZFP37 ID1 UNK NR3C2 ZBED3 DNMT1 MZF1 ZNF44 ARNT2 CREB3L1 NR1H4 HOXC4 ELK3 ZNF764 PHOX2A BCL11B AEBP1 MLLT10 SIX2 EHF ZNF311 ZBTB10 RAX2 SP140 CREM KLF2 PRRX1 PHTF1 FEZF2 ZNF22 ZNF718 TFDP2 ZNF831 TFCP2 KAT6A ZNF217 TEAD4 ID2 ONECUT1 PHF5A ZHX3 MBD4 NR0B2 ZNF621 DNAJC21 EOMES HOXD8 ELF4 ZNF835 SNAI3 HES7 SIX3 ZBTB11 NONO TBX19 ZNF664 ZNF624 ZNF169 ZNF135 SP140L L3MBTL4 PRDM13 ZNF780A E2F8 CERS3 YEATS2 ZNF142 ZNF483 HIC1 ZNF467 GLI1 ZNF385C ZNF32 RBM22 OVOL1 SP100 ZNF76 PAX7 UBTF ZNF682 HOXD3 NFRKB ALX3 ASCL2 ZHX2 PAX6 ZC3H18 TSC22D2 MIER1 ZNF175 HSF4 ZNF672 ZNF641 ZBTB12 ZGPAT DACH1 THAP6 ZNF75D CREB3L4 ZNF3 E2F4 HOXA5 RFX3 ZNF100 SKI ZNF347 ZNF226 EMX2 IRX2 PRDM16 TWIST2 PAX5 ZNF438 ID4 PLAGL2 ZNF700 KLF5 MAF1 ZKSCAN1 ZUP1 BARHL1 TUT7 KAT6B ZNF394 ZNF551 GRHL3 GMEB2 ISL2 LCORL ZNF747 ZKSCAN4 FOXP1 POU4F1 GATA1 ARID3A ZNF41 SALL3 ONECUT3 ZBED4 L3MBTL2 ELF3 ZBTB39 BPTF CTCF NKX2-2 MAFB HMG20A MXD1 ARID2 AR HOXA2 ZNF223 ZC3H6 ARID4A RERE ZNF331 ZC3H15 NKX3-2 HOXC13 OTX2 ZNF302 ZNF182 CAMTA2 FOXJ2 SOX7 DMRTB1 ZXDB HOXD4 HHEX FOXP3 MLXIP NR0B1 KRABD5 INSM2 ZNF587 DMBX1 MSC FOXA2 ZSCAN12 ATOH7 CSRNP3 SIM2 ZNF354A ZSCAN22 ZNF473 ZNF583 PBX3 CDC5L ZNF793 KDM5D TFEC SMARCA1 HSF5 ZNF821 THAP8 ZNF396 POU3F2 ZSCAN10 ZNF701 FOXL2 ZNF460 LMX1B SMARCD2 HOXC12 ZNF622 ZBTB16 ZFP64 ZIC4 ZNF276 ZNF599 MEIS1 MNT SMARCAD1 NR4A3 ZNF541 SOX15 ZNF215 ZNF609 FOS ZNF696 TAF1 ZNF777 MEF2A MBD5 BBX ZNF439 POU4F2 ASH2L ZNF281 ZNF343 ZNF398 TFE3 NR2E1 ALX4 PAX4 ZNF548 THRA SOX30 SNAPC4 ARX PURB LCOR USF3 SIX6 AFF4 ZBED5 NR1I2 RELB MXI1 NFATC3 ZNF683 ZNF208 ZFHX4 ZNF71 SMARCAL1 ZNF891 PHF20 ZNF74 ZNF620 TBX5 HES4 PITX2 ZNF514 PREB GATA5 FOXA3 NCOA2 ZNF552 TBX3 ATOH8 DMRT2 ZNF628 ZNF202 DRAP1 ELF1 FOXN4 POU1F1 EZH2 CEBPG ZNF816 ZNF280A ZNF195 ZNF366 TBX20 TBX22 FOXF1 ZFP2 LBX1 ZNF260 ZNF250 ZNF576 ZFP36L1 ZBTB25 ZBTB3 ZNF681 MAEL GATA3 DLX6 ZFP30 HAND1 ZNF787 NCOR2 GATA6 SMARCC2 THAP3 SOX2 ZC3H14 PARP1 ISL1 ZNF442 ZNF333 ZNF230 ZC3H8 TOX PAWR ZNF493 FOSB ZBTB49 HMBOX1 SMAD7 HOXB3 ZNF708 ZNF765 PPP1R13L MEOX2 ZNF233 DPF2 ZNF580 TCFL5 BACH1 E4F1 ZFP36L2 ZNF136 NKX2-5 DNAAF9 DLX5 ZBTB42 TADA2A SALL2 TSHZ2 ZNF85 ELK1 DLX1 ZNF416 DMRTA2 HOXA4 WIZ STAT6 NFAT5 SETBP1 ATOH1 LHX8 ST18 MSX1 FOXJ3 MYB ZNF225 STAT1 MBD2 ZNF197 ZNF785 ZNF512B SPDEF ZNF555 ZNF614 NFKBIZ ZBTB45 EGR3 ZFHX3 ZFP57 HBP1 NFIA ZNF317 MATR3 ZNF655 BMAL2 MLLT3 EGR4 ZNF528 NR2F2 BMP2 ZNF512 ZNF569 ZNF557 TCF21 MYF6 ZNF567 MYOG ZNF10 SOX14 ZNF649 ZNF577 SP110 PKNOX2 ZNF605 ZNF365 CBFB NR1D1 KLF4 ZFP90 SRF IRF6 ZNF426 WT1 MYBL2 HLX SP1 RARA HOXD9 IKZF3 ZZZ3 THAP10 ZNF677 AHRR NFE2L3 TUT4 ZNF30 TCF25 ZBP1 ELF2 BCL6 ESR2 FIZ1 ZNF485 TSC22D3 ZEB2 E2F2 ZNF510 CXXC1 SATB1 ETV2 FOXO3 KIAA1549 MECP2 ZNF746 POU4F3 PURG GMEB1 ZBTB1 FOXK2 OLIG2 TCF7L2 NRL ARID5A HIVEP3 HLTF ZNF600 ZNF805 TBX1 TFEB SMAD1 ZNF688 PEG3 ATF7 HIF1A ZNF417 KLF3 SP5 RBPJL ZNF763 ZNF627 ZNF875 ZNF397 MYC ESX1 EZH1 NOC4L SOX4 MYCN MSX2 ZNF101 NEUROG1 ZC3H7A ZNF451 NR1H2 TSC22D1 ZNF254 ETV7 ZNF540 L3MBTL3 ANKZF1 POU2F3 SFPQ HOXC5 REST ZNF586 CREBBP MBD6 GON4L ZNF304 EGR2 ZNF274 ZNF470 NCOA5 CEBPZ POU3F3 PBRM1 ETV5 HOXC8 ZNF45 ZNF804B PHTF2 HOXA6 ZNF219 TCF7L1 ZNF581 MAX ZIC1 NR1D2 SKIL TP73 POU6F2 KLF8 ZC3H4 GLI4 AKNA HOXB5 MLLT1 ZNF33A HOPX ZFP41 ENO1 SREBF2 ZNF43 MECOM ZBTB8B ZBTB9 TERF1 ZNFX1 TTF1 ZNF296 ZNF268 TOX4 ZBTB22 ZNF35 DMAP1 PHB2 LHX6 ZNF2 ZNF384 HEY2 OLIG1 ZNF75A FOXQ1 POGZ ZBTB34 HOXB7 OLIG3 ZNF593 FOXF2 TLX2 RUNX1 ARNT MXD4 ZNF710 ZBTB33 JUND ATXN7 ZFP62 CIZ1 LYL1 ZNF273 ZSCAN5A ZNF383 GABPA TAX1BP1 NKX2-3 ARHGAP35 EN2 NR2F6 NFYC ZNF236 ZNF639 FOXP2 FOXE3 ESRRA KLF17 ZNF513 PHB1 BCL3 ZNF687 ZNF18 ZNF264 RFX6 ATF5 MYOD1 RUNX1T1 ZBTB8A TADA2B TAL1 EBF3 HAND2 HIVEP2 MYF5 HOXB13 MITF TFB2M SMAD5 CDX2 ZNF337 ZBTB35 RXRG ZNF502 REL ZNF563 NFIX RARG ZNF16 MYBL1 ZNF345 IRF3 IRF4 ZNF8 SP4 ZNF766 TLX3 KLF11 ZNF608 NSD2 MEIS2 GTF3A MTA1 MEIS3 ZNF521 EBF1 ZNF646 HOXD13 GLIS1 ZNF547 ZNF350 ASH1L KLF9 ZNF24 HSF1 DNAJC1 ZBTB32 RELA SMARCE1 ZNF775 ISX OSR2 ZNF138 MEOX1 SNAI1 SSRP1 PBX1 IRX3 DNAJC2 ATF1 ARID4B FOXL1 SPIB TFAM ZNF598 ZNF407 ZNF335 THAP11 ZNF419 PRDM1 CENPT ZNF212 SPZ1 TCF4 HIC2 NEUROD1 HDX FUBP3 PAX2 CARHSP1 ZMAT4 CIC ZBTB5 HMX2 TFAP2A CRX ZNF843 ZNF519 SOX5 FLI1 IKZF1 ZNF280D HOXC11 AIRE ZNF391 ZFAT ZNF440 ZNF415 TET1 MNX1 STAT2 HNF4A MIER2 HMGXB3 ZNF786 BCL11A ZGLP1 ZNF410 ZNF282 YEATS4 ZNF544 ZC3H7B ZNF420 ETS2 TERF2 TFB1M ZNF324B FOXN2 BCLAF1 ETV6 ZIC2 PARP12 ZNF267 YY1 SOX9 ZNF277 KDM5A ZSCAN30 PRDM5 CUX2 EGR1 NR2F1 TCF3 PRRX2 KCMF1 IRX5 DACH2 ZNF235 ZNF57 ETV3 NCOA7 THAP1 ZNF575 FOXA1 ZNF490 TCF7 NFKB2 GLI3 ZNF287 FOSL1 TBP GPRASP3 GFI1B ZNF34 CREBL2 MBNL3 IKZF2 ZFHX2 ZNF320 RAX ZNF90 ZNF132 MAZ CSRNP1 ZNF667 SIX4 TBX4 GSX2 ZBTB46 ZNF248 ZKSCAN3 HNF4G ZNF644 ZNF814 CREB3L3 ZMAT3 ZNF830 ZNF133 ERG ZNF469 ERF NR3C1 ZNF610 ZNF257 ZNF717 MAF ZNF266 ZBTB48 EPAS1 ZNF324 RORB ATRX ZNF579 DPF1 PRDM11 ZNF597 MEF2C HOXD12 POU6F1 NFATC1 ZSCAN1 ZNF92 ZNF618 DEAF1 ZBTB44 ZNF283 ZC3H10 BARX1 ESRRB NFIC ZNF680 NKX2-8 MESP1 ZNF570 TEAD2 ZNF589 ZNF436 SATB2 NEUROG2 ZNF48 ZBTB40 USF1 NR5A1 POU5F2 ELK4 ZNF684 MLLT6 GZF1 RORA ZNF596 ZNF675 ZNF668 GABPB1 ALX1 ZNF800 NR2C1 ZNF446 CDX1 TEAD3 ZNF37A IRF9 DNMT3L NPAS4 ZNF827 ZNF211 ZNF691 ZKSCAN5 ZBTB38 NFE2L1 ZNF180 SALL1 PCBP1 ZBTB6 HIVEP1 ZNF430 PRDM6 TOX2 ZNF318 ZNF500 THAP4 TBX2 LHX9 RFXAP SNAI2 KLF1 ZNF25 ZNF232 ARID1A ZNF146 FOXE1 ZNF823 HOXB6 AHR ZNF7 FOXB1 AFF3 SHOX2 CEBPB ZBED1 ZNF77 POU2F2 HLF EBF4 ARID5B ZNF565 ZFY ZSCAN21 TBR1 ZBTB20 ZNF784 MIER3 ZNF275 TCF19 ZNF385A SIX1 SOX12 TBX18 SOX18 HIF3A PCBP4 VENTX PCBP3 SALL4 HEYL ZHX1 ZNF549 HNF1B HOXA3 BATF3 SOX3 TSC22D4 NKX6-1 ZSCAN18 LEF1 ZKSCAN2 SPIC MAFF IKZF5 ZNF669 ZNF221 ETV4 ZNF554 ADNP ZNF503 ETV1 ZNF449 ZNF468 ZNF619 GCM1 NFATC4 ZNF536 CREBZF BARX2 ADNP2 VEZF1 THAP9 ZNF652 LRRFIP1 ZNF143 ZNF526 SMARCD3 ZNF776 PPARD FOXK1 ZNF354C LHX4 NRF1 ZBED2 ZBTB37 PLAGL1 ZFPM2 HOXA10 ZFP82 LHX1 NPAS2 PITX3 BOLA3 NCOR1 ZNF205 ZNF792 PHOX2B NEUROD2 ZNF606 PBX2 SOX13 NFKBIB KHSRP BATF2 TOE1 ZNF653 ZNF134 ZNF571 PBX4 PRDM15 CLOCK ZFP1 BNC2 ZNF711 RC3H2 ZNF524 NR5A2 ZFP3 SMARCA5 RORC ZNF560 LHX5 MBD1 GSX1 SP6 GATAD2B ZNF423 SMARCD1 NOC3L TET2 MYSM1 PURA ZNF19 SPI1 ZFP91 PCBP2 ZNF14 STAT3 E2F1 PPARG HOXA1 MKX UNKL GRHL2 MEF2D JUNB HOXC6 SMAD6 RXRB ZNF385B GCFC2 ZNF213 ZNF124 NFKBIE ZNF334 ZNF200 ZBTB41 RCOR1 ZNF671 NFKBIL1 ZNF836 ZSCAN29 ZNF804A NFE2L2 BACH2 BATF ZNF70 MTF1 CEBPA FOXR2 TCF20 HES6 TLX1 GLI2 GBX2 HOXB2 FOXN1 HOXD10 ZNF706 FOXH1 ZNF395 ZBTB4 SOX8 HOXB1 ZNF292 ZNF707 PRDM4 LMX1A NCOA1 GLIS3 NR4A2 THRB ZNF607 SMAD9 PAX1 DR1 HES2 CREB1 OTX1 KAT8 ZNF829 ZNF518B TOPORS ZC3H3 HSF2 ZBTB47 NHLH1 NR1H3 NKX3-1 MLXIPL HMGA2 TGIF2 OSR1 FOXD1 EBF2 SREBF1 ZSCAN2 MYNN ZXDC ZNF846 AEBP2 ZMAT1 TBX21 KDM2A ZNF471 PROX1 RHOXF1 ZNF584 ZC3H11A POU2AF1 WDHD1 DBP PPARA UTF1 DLX2 SP8 ID3 KAT5 TERB1 ZNF625 NCOA3 SOX21 ZNF626 ZNF461 OVOL2 MTA2 ZNF214 ZNF414 ZNF573 ZNF341 SMARCB1 ESR1 ZFP42 TCF15 FAM170A ZNF660 NFIL3 NFATC2 TP53 ZIM2 GRHL1 SMAD3 ZNF709 ZC3H12A GFI1 ZNF564 IKZF4 MTA3 NEUROD4 ZNF160 ZNF239 SLC30A9 ZNF611 HOXC10 ZNF506 SMARCA4 STAT5B SP2 ZFPM1 ZNF879 MYT1 PRDM10 IRF1 RFX1 RFX5 TBX15 ZNF408 JUN YBX2 PGR TSHZ3 EN1 NFYB NCOA6 ZNF697 ZNF511 HMX1 ATF6 SP3 FOXG1 ZNF615 KLF15 CEBPE FOXO4 ZBTB43 PAX9 ZNF740 FOXS1 DNMT3A MAFK ZNF853 ZNF837 FOXC1 UBP1 NFKBIA TFAP2C ASCL1 RFX2 ZNF556 EVX1 ZNF69 ATF3 TP63 ZNF574 ZNF445 ZNF654 JARID2 ZNF594 ZNF518A ZNF497 CTCFL ZNF81 ZNF568 ZNF253 TONSL HES1 ZNF280C NR2E3 ATF6B ZBTB24 ZNF546 ZNF117 CNOT4 ZEB1 KCNIP3 ZNF418 NFKB1 PLEK ZBTB26 HINFP NKX2-1 MAFG ZFYVE26 HOXB8 ZSCAN20 ZNF346 RARB RLF ZNF558 AFF1 ZNF585B ZNF234 FOXD2 BHLHE22 ZNF789 ZNF629 MLLT11 RBAK IRF5 RXRA EMX1 TFDP3 ZNF300 SMAD2 ZNF462 ZNF491 HOXC9 MIXL1 DMTF1 ZNF474 ZMAT5 SMARCA2 GSC DLX3 RCOR3 MYT1L ZSCAN23 DNMT3B SOHLH1 CUX1 CREB3 VAX2 GLIS2 ETS1 MIS18BP1 HOXA7 FOXJ1 SOX17 CSRNP2 LHX3 SEBOX NCOA4 ZNF184 ZNF189 FOXC2 ZNF665 NR2C2 ZBTB7A TBX6 ZNF148 DDB2 ZNF224 KLF13 MLX CERS6 ZNF582 IRX1 TFAP4 ZFP14 AFF2 BHLHE40 ZNF592 ZNF839 HEY1 FUBP1 DMRT1 FOXD3 IRX4 IRF7 ZNF155 ZNF93 TET3 TRPS1 NR4A1 FOXP4 ZIC5 ZNF496 DDIT3 CAMTA1 JDP2 THAP2 ZNF778 E2F3 ZIK1 DMRTA1 ZNF319 ZNF140 AFDN CREB3L2 TBPL1 ZNF704 RFXANK POU2F1 TTF2 TFCP2L1 USF2 ZBTB7C NHLH2 GTF2I PAX3 TEF ZNF26 ZNF488 RC3H1 ZNF880 ZNF507 ZNF91 E2F5 VDR ZNF428 ZBTB2 KLF12 SCAPER ZNF83 POU3F4 FOXI1 HESX1 ZNF516 KDM5C ZNF382 ZNF662 GATA4 IRF8 ZNF674 CASZ1 KLF6 E2F7 NEUROG3 SCRT1 POU3F1 TUB NPAS1 PDX1 BCL6B ZNF561 BOLA1 RFX7 FERD3L ZNF12 CEBPD SOX10 NR1I3 NFIB HOXD11 RUNX2 ZNF527 ZNF385D GATAD1 ZNF566 FOXR1 ZNF559 ZNF79 PRDM8 PLAG1 ZNF425 RFX4 DMRTC2 GCM2 PRDM2 ZNF695 RCOR2 TWIST1 ZNF721 IRF2 ZNF280B ZNF84 HOMEZ NFX1 ZNF367 ATF2 ZNF444 ZNF285 ARID1B ZSCAN16 HMG20B XBP1 PRDM14 PSPC1 DLX4 STAT5A PAX8 ZNF770 ZNF678 ZFX BMAL1 SIX5 MESP2 NFE2 TCF12 ZNF768 RUNX3 SP7 ZMAT2 ZNF572 HOXD1 ZIC3 STAT4 ZNF207 ZNF670 NKRF TGIF1 FOXN3 LRRFIP2 HNF1A SOX6 ZNF263 FEV THAP5 PATZ1 GATAD2A ZNF107 ZNF689 MXD3 ZNF585A ZC3H13 BHLHE23 SMAD4

Column: CAS-107-1755-s006.xlsx-Supplementary_Table_S2-Supplementary_Table_S2_PCR_primers_used_in_this_study
Caption: Table S2. PCR primers used in this study  Click here for additional data file
Genes (5): AJUBA AMOTL2 YAP1 WWTR1 GAPDH
